Source: Rummagene, which extracts columns of genes from supplementary tables. Genes are given as human symbols even where the study used another organism, and not in the table's order.

Genes (1810): A2M, AATF, ABAT, ABCB7, ABCC4, ABCC5, ABCE1, ABHD13, ABHD3, ABI3, ABL2, ABR, ACER3, ACP3, ACSL1, ACSL4, ACSM5, ACSS1, ACVR1B, ACYP2, ADA2, ADAM10, ADAM9, ADAMTSL2, ADAP2, ADARB1, ADAT2, ADGRB3, ADGRE2, ADGRG1, ADGRL3, ADK, ADPGK, ADRB2, AFF3, AFTPH, AGBL4, AGFG1, AGPS, AGTPBP1, AIDA, AIF1, AIG1, AK2, AKAP10, AKT3, ALCAM, ALDH2, ALG13, ALOX5, ALOX5AP, ALPK1, AMD1, AMOT, AMZ1, ANAPC10, ANAPC16, ANGPT2, ANK2, ANK3, ANKAR, ANKDD1A, ANKH, ANKRD10, ANKRD17, ANKRD22, ANKRD36, ANKRD44, ANKS1A, ANKUB1, ANO6, ANOS1, ANP32B, ANXA4, AOAH, AP1B1, AP3B1, APBA1, APBB1IP, APEX1, APMAP, APOC1, APOC2, APOE, APOL6, APPL2, ARFGAP3, ARHGAP17, ARHGAP18, ARHGAP20, ARHGAP21, ARHGAP22, ARHGAP26, ARHGAP32, ARHGAP35, ARHGAP9, ARHGEF37, ARHGEF6, ARHGEF7, ARID1B, ARIH1, ARL15, ARL17B, ARL5A, ARL5C, ARLN, ARMCX4, ARPC1B, ARRB1, ARRDC5, ASAP1, ASCC3, ASPH, ASTN1, ASXL1, ASXL2, ATAD2B, ATF6, ATF7IP, ATG3, ATG4C, ATG5, ATM, ATP10D, ATP11A, ATP11C, ATP13A3, ATP1B1, ATP1B3, ATP2B4, ATP2C1, ATP5F1B, ATP5F1E, ATP5IF1, ATP5ME, ATP5MJ, ATP5PF, ATP8B1, ATP8B4, ATR, ATRNL1, ATXN1, AVEN, AXL, AZIN1, AZIN2, B2M, B4GALT5, BABAM2, BACH1, BASP1, BAZ1A, BAZ2B, BBX, BCAR3, BCAS3, BCAT1, BCL2, BCL2A1, BCL2L14, BCL6, BCO2, BEX2, BEX3, BEX4, BICRAL, BIN2, BIRC6, BLNK, BLOC1S6, BLTP2, BMAL1, BMP2K, BMPR2, BNC2, BNIP2, BNIP3L, BPTF, BRD9, BRINP2, BTAF1, BTBD8, BTG2, C12orf42, C12orf75, C12orf76, C1QA, C1QB, C1QC, C1RL, C1orf162, C1orf56, C2CD5, C3, C3orf70, C5AR1, C5orf15, C6orf62, C9orf72, CA5B, CAB39, CABLES1, CACNA1D, CACNA2D1, CACNB4, CADM2, CALCR, CALM1, CALM2, CALM3, CALY, CAMK1D, CAMK2D, CAMK2N1, CAMKMT, CAMSAP2, CAPZA1, CAPZB, CARD11, CARF, CARM1, CARMIL1, CARS1, CASP1, CASP10, CASP4, CASS4, CBFA2T2, CBL, CBR4, CBX7, CC2D2A, CCDC136, CCDC137, CCDC171, CCDC200, CCDC32, CCDC50, CCDC85B, CCDC88A, CCK, CCND3, CCNH, CCNL1, CCNY, CCSER1, CCSER2, CD14, CD163, CD163L1, CD276, CD300A, CD55, CD58, CD74, CD84, CD93, CDC42SE1, CDC73, CDH13, CDH23, CDHR3, CDK11A, CDK13, CDK19, CDKL5, CDKN1A, CDR2, CDV3, CEBPA, CEBPB, CEBPD, CEBPZ, CECR2, CELF2, CEMIP2, CEP170, CEP83, CEP85L, CEPT1, CERS4, CERS6, CFLAR, CGGBP1, CHCHD2, CHCHD3, CHCHD7, CHD1, CHD6, CHEK2, CHST11, CHST15, CHSY1, CHUK, CIITA, CIRBP, CKB, CLASRP, CLCN5, CLEC7A, CLEC9A, CLIC4, CLIP2, CLPB, CLSTN1, CLTC, CLU, CMIP, CMSS1, CMTM6, CNDP2, CNNM2, CNOT1, CNTN1, CNTNAP2, COG5, COL9A2, COLGALT1, COMMD10, COP1, COPA, COQ2, CORO1C, COX4I1, COX5B, COX6A1, COX6B1, COX6C, COX7C, COXFA4, CPEB4, CPED1, CPM, CPVL, CREB5, CREBBP, CREBL2, CREBRF, CREM, CRLF3, CRLS1, CSF1R, CSF2RA, CSF3R, CSGALNACT1, CSGALNACT2, CSMD1, CSMD3, CSNK1A1, CST3, CTBP2, CTDP1, CTNNA2, CTNNA3, CTNND2, CTPS1, CTSA, CTSB, CTSC, CTSL, CTTNBP2, CTTNBP2NL, CUEDC1, CUL1, CX3CR1, CXADR, CXCL12, CXCL14, CXorf38, CYBC1, CYFIP1, CYRIB, CYSLTR1, CYTH1, CYTH3, DAAM1, DAGLB, DAPP1, DARS1, DAZAP2, DBNL, DCAF6, DCTN4, DDIT4, DDX10, DDX17, DDX21, DDX31, DDX3Y, DDX5, DENND11, DENND1A, DENND3, DENND5B, DEPTOR, DGLUCY, DHRS9, DHTKD1, DHX15, DHX32, DHX9, DICER1, DIP2A, DIP2B, DLEU7, DLG2, DLGAP1, DNAAF9, DNAJC13, DNAJC15, DNAJC3, DNAJC5, DNER, DNHD1, DNMT3A, DOCK10, DOCK11, DOCK4, DOCK5, DOCK6, DOCK8, DOK3, DPP10, DPP6, DPYD, DPYS, DSC2, DSCAM, DSE, DTNA, DTNB, DTNBP1, DTX3L, DUSP1, DUSP12, DUSP16, DYM, DYNLL1, DYNLT1, E2F3, EAF2, EBI3, EDEM1, EDEM3, EEF1A1, EEF1B2, EEF1D, EEFSEC, EEPD1, EFR3A, EGLN1, EHBP1L1, EIF1, EIF2A, EIF2AK3, EIF2B3, EIF2S2, EIF3E, EIF3H, EIF4A1, EIF4G3, EIF5B, EIPR1, ELAVL4, ELF1, ELL, ELL2, ELMO1, ELOVL5, EMC10, EML1, ENC1, ENO1, ENOX2, ENTPD1, EPB41L3, EPHB2, EPRS1, EPS15, EPS8, EPSTI1, ERAP1, ERBB4, ERC2, ERCC8, ERGIC1, ERI1, ERICH1, ERLIN1, ERMAP, ERO1A, ERP44, ETNK1, ETS2, ETV5, ETV6, EVL, EXPH5, F13A1, FAIM2, FAM110B, FAM114A1, FAM135A, FAM13A, FAM149A, FAM162A, FAM168A, FAM20A, FAM20C, FAM53C, FAM89A, FAM91A1, FAR1, FARSB, FAU, FBXL20, FBXL5, FBXO11, FCER1G, FCGBP, FCGR1A, FCGR2A, FCGR3A, FCGRT, FCHSD2, FEM1C, FER, FERMT3, FES, FGD4, FGF14, FGF20, FGFR1OP2, FIG4, FILIP1L, FIRRM, FKBP15, FKBP2, FKBP5, FLI1, FLOT1, FLOT2, FLVCR2, FMN1, FMNL1, FMNL2, FMNL3, FNDC3B, FNIP2, FOS, FOXN3, FOXO1, FOXO3, FOXP2, FPR1, FRMD3, FRMD4A, FTH1, FTL, FUT8, FYB1, G3BP1, GAB1, GAB3, GABARAPL2, GAK, GAL3ST4, GALC, GALNT2, GAPDH, GARNL3, GARRE1, GAS6, GAS7, GATAD2A, GATAD2B, GBE1, GCA, GCC2, GCNT2, GGA1, GIMAP8, GIPC2, GK, GKAP1, GLCCI1, GLCE, GLDN, GLIPR1, GLUL, GMDS, GNA13, GNAI3, GNAQ, GNAS, GNG7, GNL3, GNS, GOLGA4, GOLGA8A, GOLPH3, GPATCH11, GPATCH2L, GPCPD1, GPD2, GPI, GPM6A, GPN3, GPR137C, GPR155, GPR160, GPR34, GPR65, GPRIN3, GPX4, GRAMD1A, GRAMD1B, GRAMD4, GRB2, GRIA2, GRIA4, GRID2, GRIK1, GRIK2, GSAP, GSE1, GSN, GSTK1, GSTM2, GTF2IRD2B, GTF3A, GUCY1A1, H2AC6, H2BC18, H2BC5, H3-3A, H3-3B, HAAO, HACE1, HAMP, HCK, HCLS1, HDAC4, HDAC5, HDAC9, HDX, HEATR1, HEATR3, HECA, HECTD2, HERPUD1, HGSNAT, HIBADH, HIF1A, HINT1, HIPK2, HIPK3, HIVEP2, HIVEP3, HK1, HK2, HLA-A, HLA-B, HLA-DPA1, HLA-DPB1, HLA-DQB1, HLA-DRA, HLA-E, HM13, HMBOX1, HMGB1, HMGXB3, HMOX1, HNRNPA1, HNRNPA3, HNRNPAB, HNRNPDL, HNRNPF, HNRNPM, HNRNPU, HOOK2, HPGDS, HPS5, HRH2, HS2ST1, HS3ST4, HSP90AA1, HSP90AB1, HSP90B1, HSPA1A, HSPA1B, HSPA5, HSPA8, HSPBAP1, HSPD1, HTRA1, HTT, HVCN1, IARS1, ICA1, ID2, IDH1, IER2, IFI16, IFI44L, IFNAR1, IFNGR1, IFNGR2, IFRD1, IGF1, IGF1R, IGF2R, IGSF10, IGSF6, IKBKE, IKZF1, IKZF2, IL10RA, IL13RA1, IL15RA, IL16, IL17RA, IL1B, IL1RAP, IL1RAPL1, IL21R, IL3RA, IL4R, IL6R, IL6ST, INAFM2, INKA2, INO80, INPP4A, INPP5D, INSR, INSYN2B, INTS10, INTS6, IPO7, IQCB1, IQCJ-SCHIP1, IQGAP1, IQSEC1, IRF8, ITGAM, ITGAV, ITGAX, ITGB2, ITGB5, ITM2B, ITPKB, ITPR1, ITPR2, ITPRIP, JADE2, JAK3, JAM2, JAZF1, JDP2, JMJD1C, JMJD6, JOSD1, JUN, JUNB, KANK1, KANSL1, KAT2B, KAT6B, KBTBD12, KCNIP1, KCNIP4, KCNMA1, KCNQ1, KCNQ3, KCNQ5, KCTD12, KCTD7, KDM2A, KDM3A, KDM4B, KDM4C, KDM7A, KHDRBS3, KIAA0586, KIF16B, KIF21B, KIF26B, KIF3C, KIFC3, KIZ, KLF12, KLF6, KLF7, KLHL2, KLHL24, KLHL8, KMT5B, KNOP1, LACTB, LAIR1, LAMTOR4, LAP3, LAPTM5, LARGE1, LARP4, LARP4B, LARS1, LCP1, LCP2, LDHA, LDHB, LGALS8, LILRB1, LILRB4, LIMK2, LIPC, LITAF, LMO2, LONP1, LOXL3, LPAR1, LPAR5, LPAR6, LPCAT1, LPCAT3, LPIN2, LPP, LPXN, LRIG1, LRMDA, LRP1B, LRP8, LRPPRC, LRRC37A3, LRRC4C, LRRC69, LRRC8B, LRRFIP1, LRRK1, LRRTM4, LSAMP, LTA4H, LTBR, LTC4S, LY86, LY96, LYN, LYRM4, LYST, MACROD2, MACROH2A1, MAF, MAFB, MAGEF1, MAGI2, MAGT1, MAMDC2, MAML3, MAN2A1, MANBA, MAP2, MAP2K6, MAP3K13, MAP3K20, MAP3K5, MAP3K8, MAP4K4, MAPK14, MAPK1IP1L, MAPKAPK3, MARCHF1, MARCHF3, MARCKS, MARF1, MAST3, MAT2A, MAX, MB21D2, MBD4, MBOAT7, MBP, MCF2L, MCL1, MCMBP, MCTP2, MED12L, MED13L, MEF2A, MEF2C, MEGF9, MERTK, METTL9, MFF, MFSD1, MFSD11, MGAT1, MGAT4A, MGAT5, MGLL, MGST3, MIMS1, MINDY2, MIS18BP1, MITF, MLLT1, MLX, MMD, MORC1, MORF4L2, MPC2, MPHOSPH6, MPP1, MPPE1, MPZL1, MR1, MRC1, MRC2, MRPL14, MRPS27, MRTFA, MS4A4A, MS4A6A, MSI2, MSN, MSR1, MT-ATP6, MT-CO1, MT-CO2, MT-CO3, MT-CYB, MT-ND1, MT-ND2, MT-ND3, MT-ND4, MT-ND5, MT2A, MT3, MTCL2, MTCP1, MTHFD2, MTREX, MTSS1, MTURN, MVP, MX1, MX2, MXD1, MXD4, MYL6, MYO10, MYO18A, MYO1E, MYOF, NAALADL2, NABP1, NACA, NAIP, NALF1, NAMPT, NASP, NAT10, NAV1, NAV2, NAV3, NBAS, NBDY, NBEA, NCBP1, NCF4, NCK2, NCKAP1, NCOA2, NCOA3, NCOA5, NDUFAF2, NDUFB8, NDUFS5, NDUFV1, NECTIN2, NEDD9, NEFL, NEGR1, NEK11, NEK3, NEK6, NETO2, NFATC2, NFATC3, NFKB1, NFKBID, NFKBIZ, NFYA, NGLY1, NIBAN1, NIN, NKAIN2, NLGN1, NLGN4Y, NLN, NLRC5, NLRP1, NLRP3, NME9, NMT2, NOL4L, NOP58, NOS1AP, NPC2, NR1D2, NR3C2, NRDC, NRG3, NRGN, NRIP1, NRXN1, NRXN3, NSMAF, NT5C2, NTRK2, NUAK1, NUFIP2, NUMB, NUP42, NUP58, NUP62, NXN, OAS1, OAZ1, OCIAD1, OGA, OGFR, OGFRL1, OLA1, OLFM1, OLFML2B, OPRM1, OR3A2, OSBP2, OSBPL11, OSBPL1A, OSBPL6, OSCAR, OTUD4, OTUD6B, OTULINL, OXSR1, P2RX4, P2RY12, P2RY13, P3H2, P4HA1, P4HB, PABPC1, PACS2, PACSIN2, PADI2, PAG1, PAICS, PAN3, PANK2, PANX1, PAPOLG, PAQR3, PARD3B, PARK7, PARP9, PARVB, PARVG, PBX1, PCBP3, PCDH9, PCLO, PCMTD1, PCNX1, PCNX2, PCNX4, PCSK1N, PCSK5, PDCD10, PDCD4, PDE3B, PDE4B, PDE4D, PDE5A, PDE9A, PDGFC, PDIA3, PDIA5, PDIA6, PDK1, PDK3, PDSS1, PDXK, PEAK1, PEBP1, PECAM1, PELI2, PER3, PFDN5, PFKFB3, PFKFB4, PFN1, PGCKA1, PGK1, PGM5, PGS1, PHACTR1, PHC2, PHF21A, PHF6, PHLPP1, PHYKPL, PID1, PIK3AP1, PIK3C2B, PIK3R1, PIK3R5, PILRA, PIM1, PIP4K2A, PIP5K1B, PISD, PITPNA, PITPNB, PITPNM2, PKD2, PKM, PKN2, PLA2G4A, PLAC8, PLAT, PLAUR, PLCB1, PLCG2, PLCL1, PLCL2, PLCXD3, PLD1, PLEKHA5, PLEKHG1, PLK3, PLPP1, PLSCR1, PLTP, PLXDC1, PLXNA2, PLXND1, PMEPA1, PMM2, PNKD, PNPT1, POFUT4, POGZ, POLB, POLR1A, POLR1C, POU2F1, POU2F2, PPA1, PPARD, PPARG, PPHLN1, PPIA, PPP1CB, PPP1R12A, PPP1R3B, PPP2R2A, PPP2R5C, PPP3CA, PPP4R1, PPP6R2, PRDM11, PRDX2, PREP, PREX1, PRIMPOL, PRKCA, PRKD3, PRKDC, PRKN, PRKRA, PROS1, PRP4K, PRPSAP1, PRR5, PRRC2C, PRUNE2, PSD3, PSIP1, PSMA1, PSMA7, PSMB7, PSMD1, PSMD14, PSTPIP2, PTAFR, PTK2B, PTMA, PTP4A2, PTPN1, PTPN14, PTPN2, PTPRC, PTPRD, PTPRE, PTPRM, PTRH2, PUM3, PUS7, PXN, PYGL, QTMAN, R3HCC1L, RAB11A, RAB12, RAB20, RAB27A, RAB31, RAB8B, RABGGTB, RACK1, RAD23B, RALGPS1, RALGPS2, RALYL, RAN, RANBP9, RAP1A, RAP1B, RAP1GAP2, RAPGEF1, RAPGEF2, RAPGEF4, RAPH1, RARRES1, RASA2, RASA3, RASAL2, RASGEF1C, RASL10A, RASSF2, RASSF3, RASSF4, RB1, RB1CC1, RBFOX1, RBM47, RBMS1, RBPJ, RCC1, RCHY1, RCOR1, RDH11, REDIC1, REL, RELT, REPS2, RERE, REX1BD, RGL1, RGL3, RGS1, RGS10, RGS16, RGS7, RHBDF2, RHOB, RHOBTB3, RICTOR, RIN2, RIOK3, RIPK2, RLF, RNF111, RNF125, RNF144B, RNF145, RNF149, RNF175, RNF19B, RNF213, RNF217, RNF24, RNGTT, ROBO2, ROCK1, ROR2, RORA, RPA3, RPH3AL, RPL10, RPL10A, RPL11, RPL12, RPL13, RPL13A, RPL14, RPL15, RPL18, RPL18A, RPL19, RPL21, RPL22, RPL23, RPL23A, RPL24, RPL26, RPL27, RPL27A, RPL28, RPL3, RPL30, RPL31, RPL32, RPL34, RPL35, RPL36, RPL36A, RPL36AL, RPL37, RPL37A, RPL38, RPL39, RPL4, RPL41, RPL5, RPL6, RPL7, RPL7A, RPL8, RPLP0, RPLP1, RPLP2, RPRD2, RPS10, RPS11, RPS12, RPS14, RPS15, RPS15A, RPS16, RPS18, RPS19, RPS2, RPS20, RPS21, RPS23, RPS24, RPS25, RPS27, RPS27A, RPS28, RPS3, RPS3A, RPS4X, RPS6, RPS6KA2, RPS6KA3, RPS6KA5, RPS6KC1, RPS7, RPS8, RPS9, RPSA, RRBP1, RRP15, RRP1B, RSRP1, RSU1, RTTN, RUBCN, RUFY3, RUNX1, RUNX2, RUVBL1, RYR1, S100A11, S100PBP, S100Z, SACM1L, SALL1, SAMSN1, SAT1, SBF2, SBNO2, SCAI, SCFD2, SCG2, SCG5, SCIN, SCML1, SCPEP1, SCYL2, SDCBP, SDK1, SEC14L1, SEC24D, SEH1L, SEL1L, SELENOS, SELENOT, SELENOW, SELPLG, SEMA4D, SEMA6A, SEMA6D, SENP6, SEPTIN9, SERF2, SERP1, SERPINA1, SERPINB1, SERPINB6, SERPINB9, SERPINI1, SESN3, SETBP1, SETD2, SETD5, SETD7, SETX, SFMBT2, SFT2D2, SFXN1, SGK1, SGK3, SGMS1, SH3BGRL, SH3GLB1, SH3PXD2B, SH3RF3, SH3TC1, SHOC1, SHTN1, SIGLEC10, SIGLEC8, SIGLEC9, SIPA1L1, SIPA1L2, SIRPB2, SIRT1, SKAP2, SKP2, SLA, SLC10A7, SLC11A1, SLC11A2, SLC12A7, SLC12A9, SLC15A2, SLC16A3, SLC1A2, SLC1A3, SLC20A1, SLC22A23, SLC25A19, SLC25A29, SLC25A32, SLC25A37, SLC25A4, SLC29A3, SLC2A3, SLC2A5, SLC30A7, SLC31A1, SLC35G2, SLC36A1, SLC36A4, SLC38A2, SLC39A10, SLC40A1, SLC43A2, SLC44A1, SLC49A4, SLC4A7, SLC4A8, SLC6A6, SLC7A5, SLC7A6OS, SLC7A8, SLIT2, SMAD6, SMAP2, SMC5, SMCO4, SMG5, SMIM14, SMIM35, SMURF2, SNAP25, SNAPC1, SND1, SNX10, SNX18, SNX29, SOAT1, SOCS6, SOD2, SORCS1, SORL1, SOX5, SP100, SP110, SPARCL1, SPATA13, SPATA6, SPCS3, SPECC1, SPIN1, SPNS2, SPNS3, SPP1, SPTLC2, SPTLC3, SREBF2, SRFBP1, SRGAP1, SRGAP2, SRGAP2B, SRGAP2C, SRGAP3, SRGN, SRP14, SRP19, SSBP2, SSH2, ST3GAL6, ST6GAL1, ST6GALNAC3, ST8SIA4, STAB1, STAG2, STARD13, STAT2, STAT3, STAT5B, STEAP3, STK3, STK32B, STK38, STK4, STMN1, STMN2, STOM, STON2, STPG2, STRBP, STT3B, STX12, STX6, STXBP5L, SUCLG2, SURF4, SUSD3, SUSD6, SYK, SYNCRIP, SYNDIG1, SYNE1, SYNGR2, SYP, SYT1, SYT6, TAF1B, TAF1D, TAFA1, TAL1, TANC1, TANC2, TANK, TAOK3, TARS1, TARS3, TASOR2, TBC1D12, TBC1D14, TBC1D16, TBC1D2B, TBC1D30, TBC1D4, TBC1D8, TBC1D9, TBL1XR1, TBXAS1, TCAIM, TCERG1, TCF12, TCF4, TCF7L2, TCIRG1, TENT5A, TESC, TET2, TET3, TFDP2, TFEC, TFRC, TG, TGFBR1, TGOLN2, THEMIS2, TIAM1, TK2, TLR1, TLR10, TLR2, TLR4, TLR5, TM9SF4, TMBIM1, TMED3, TMED5, TMED8, TMED9, TMEM131L, TMEM156, TMEM163, TMEM165, TMEM167A, TMEM176B, TMEM178B, TMEM181, TMEM273, TMEM39A, TMEM51, TMOD2, TMPO, TMSB10, TMSB4X, TMT1A, TMTC2, TMX3, TNFAIP3, TNFAIP8, TNFRSF10D, TNFRSF13C, TNFRSF1A, TNFRSF1B, TNFRSF21, TNFSF13B, TNIK, TNRC18, TNRC6B, TOM1, TOMM20, TOMM7, TPCN1, TPCN2, TPK1, TPM1, TPM3, TPM4, TPMT, TPRG1, TPT1, TRA2B, TRABD, TRANK1, TRAPPC10, TRERF1, TRIM14, TRIM25, TRIM5, TRIM66, TRIO, TRIP12, TRPM2, TRPM3, TRPS1, TSC22D1, TSHR, TSPAN14, TSPAN5, TSPAN7, TTC19, TTC23, TTC28, TTLL4, TTLL5, TTN, TUBA1A, TUBA1B, TXLNA, TXNDC11, TXNDC16, TXNIP, TYMP, UBA52, UBA6, UBAC2, UBAP1, UBB, UBE2D3, UBE2E1, UBE2G2, UBE2J1, UBL3, UBL5, UBR4, UBR5, UBXN2B, UCHL1, UCHL3, UCHL5, UCK2, UGCG, UGGT2, UIMC1, ULK2, UNC5C, UNC79, UQCC5, UQCR10, UQCRB, UQCRH, URB1, USP15, USP24, USP53, USP6NL, UTP18, UTP20, UTP6, UTY, UVRAG, VAPA, VGLL4, VMP1, VOPP1, VPS37A, VPS9D1, VRK2, VSIG4, VSIR, VSNL1, WARS1, WASF2, WASHC4, WDFY3, WDR36, WDR4, WDR43, WDR7, WLS, WNK1, WNT2B, WNT5A, WSB1, WWOX, XBP1, XPNPEP1, XPOT, XRCC4, XRN2, YARS1, YBX1, YBX3, YEATS2, YME1L1, YPEL2, YPEL3, YWHAB, YWHAH, ZBTB16, ZBTB20, ZBTB25, ZC3H12C, ZC3H6, ZC3H8, ZC3HAV1, ZDHHC14, ZEB1, ZER1, ZFAND3, ZFAND6, ZFC3H1, ZFHX3, ZFP36, ZFP36L1, ZFP36L2, ZMAT1, ZMAT3, ZMYND11, ZNF100, ZNF106, ZNF121, ZNF195, ZNF263, ZNF277, ZNF292, ZNF385D, ZNF407, ZNF565, ZNF609, ZNF618, ZNF652, ZNF654, ZNF710, ZNF721, ZNF81, ZNF846, ZNFX1, ZNG1A, ZNG1E, ZNG1F, ZNRF1, ZNRF2, ZSWIM6, ZUP1
Column: 41586_2025_9534_MOESM3_ESM.xlsx-Supplementary_Table_17-Unnamed_113

Genes (5): CXCL2, ITGA9, PELI1, PLCG2, PLPP1
Column: 41586_2025_9534_MOESM3_ESM.xlsx-Supplementary_Table_18-Unnamed_1

Genes (8): ADAMTS1, ATF3, COL8A1, DKK2, FBLN5, NKAIN2, PCSK5, SLC45A4
Column: 41586_2025_9534_MOESM3_ESM.xlsx-Supplementary_Table_18-Unnamed_2

Genes (13): ARL15, CARMIL1, DUSP5, EFNB2, KYNU, NR4A2, PCDH11X, PTPRE, PTPRJ, ROR1, SLC4A4, TUSC3, VEGFC
Column: 41586_2025_9534_MOESM3_ESM.xlsx-Supplementary_Table_18-Unnamed_3

Genes (14): BCAS2, DNAJB1, EGR1, H2AC6, HSP90AA1, HSPA1A, HSPA1B, HSPA8, HSPB1, HSPH1, KIAA1217, KLF4, NR4A1, PCDH9
Column: 41586_2025_9534_MOESM3_ESM.xlsx-Supplementary_Table_18-Unnamed_4

Genes (28): AKAP13, BACH2, CABLES1, CACNA2D1, DIAPH2, DST, EFNA5, ELOVL5, ENTREP2, GAB2, GAREM1, GRK5, ITPR1, ITPR2, L3MBTL4, LDB2, LRIG1, LTBP1, MAGI2, MAST4, ME1, MYO1D, NUDT4, PLCB4, PLXDC2, SETBP1, TCF7L1, TMTC1
Column: 41586_2025_9534_MOESM3_ESM.xlsx-Supplementary_Table_18-Unnamed_5

Genes (48): ABR, ADARB1, ALPL, ATP13A3, B4GALT1, BAALC, BMP6, CDK17, CTTNBP2NL, DENND1B, ELMO1, ENTPD1, EXOC6, FCHSD2, FGD5, FLNB, FNIP2, GARRE1, GFOD1, GSE1, HECW2, HERPUD1, IQCJ-SCHIP1, ITPRID2, ITSN2, KIF13B, LRP6, MAGI3, MECOM, NOS1AP, NPTN, NTNG1, PCDH11Y, PDE3B, PPP1R16B, RAPGEF1, SCN2A, SMURF2, SOX13, SRGAP1, STK38L, SYN3, SYNJ2, TAMALIN, TLE1, TOX, TSC22D2, XPR1
Column: 41586_2025_9534_MOESM3_ESM.xlsx-Supplementary_Table_18-Unnamed_6

Genes (16): CD55, DUSP1, EMP1, EXT1, FOS, GABARAPL1, GLUL, MSN, MX2, PPM1D, PPP1CB, RPS6KA5, SAT1, STOM, WWTR1, ZFP36
Column: 41586_2025_9534_MOESM3_ESM.xlsx-Supplementary_Table_18-Unnamed_7

Genes (34): ABCA8, ABCC9, ADGRD1, C11orf96, COL4A3, COL4A4, COL5A3, CPM, CRISPLD2, CYSLTR2, EDNRA, ENPEP, FAM110B, GABRE, GEM, GRAMD2B, KCNE4, LIN7A, LPL, LZTS1, MAP2K6, NID1, NTRK3, PCBP3, PDE10A, PDE1C, PDE3A, PDE7B, RNF152, SGIP1, SLC6A17, TBX15, TMEM108, TRPC4
Column: 41586_2025_9534_MOESM3_ESM.xlsx-Supplementary_Table_18-Unnamed_8

Genes (30): ABCA5, ATP1B3, BCL6, BTBD9, CA2, CHST11, COL4A1, COL4A2, DISC1, ECE1, FAM13A, FSTL1, GPX3, JADE1, KLF9, KLHL29, KSR1, LAMB1, PDE8A, PFKFB3, PGAP1, REV3L, RHOBTB3, RND3, RNF24, RPL10, SIK2, STXBP4, ZCCHC24, ZNF331
Column: 41586_2025_9534_MOESM3_ESM.xlsx-Supplementary_Table_18-Unnamed_9

Genes (8): DENND2A, DNAH11, GUCY1A2, ITIH5, NBL1, RGS5, SYNM, TNS3
Column: 41586_2025_9534_MOESM3_ESM.xlsx-Supplementary_Table_18-Unnamed_10

Genes (25): ATP1A2, BGN, C1QTNF1, COL1A2, COXFA4L2, DCN, GPER1, GUCY1A1, HES4, HIGD1B, ITM2C, LRP1, MYL9, NR2F1, NR2F2, PDE8B, PLAC9, PRRX1, PTN, RERGL, SLC12A7, SLIT3, TAGLN, TESC, TPM2
Column: 41586_2025_9534_MOESM3_ESM.xlsx-Supplementary_Table_18-Unnamed_11

Genes (37): CACNA2D3, CACNB2, CCDC102B, CERS6, CHSY3, CNTN4, CTDSPL, CTNNA3, CYP7B1, DAAM2, DGKB, DLC1, DMD, DOK6, DYNC1I1, EDIL3, FAM13C, FRMD6, GPC6, GRID2, INPP4B, KIRREL1, KLHL23, LAMA2, MAPK10, MYO1B, NTM, PLA2R1, PLCL1, POU6F2, PPM1E, RCAN2, RGS7BP, RNF150, SLC1A3, SLC20A2, ZIC1
Column: 41586_2025_9534_MOESM3_ESM.xlsx-Supplementary_Table_18-Unnamed_12

Genes (45): ABCA9, ACSS3, ADARB2, ARHGAP10, ARHGAP42, ARHGAP6, AXL, BCL2, CDH6, CLMN, COLEC12, FGF1, FHL5, FOXP2, GJC1, GPC5, GRM3, GRM8, GUCY1B1, MPPED2, NOTCH3, P2RY14, PAG1, PDGFRB, PID1, PLCE1, PLXDC1, PRELP, PRKG1, PTH1R, RPL14, SEMA5A, SHISA6, SLC19A1, SLC30A10, SLC38A11, SLC6A1, SLC6A12, SLC6A13, SMOC2, SNTB1, TBX18, THSD7B, TRPC3, UST
Column: 41586_2025_9534_MOESM3_ESM.xlsx-Supplementary_Table_18-Unnamed_13

Genes (21): ABCA10, AGRN, APOD, ARID5B, CACHD1, CACNA1C, CALD1, CECR2, CPE, EPB41L3, EPS8, FRMD3, JAM3, MCAM, PDE5A, SH3RF1, SYNPO2, TFPI, TNFRSF21, TXNIP, UNC5C
Column: 41586_2025_9534_MOESM3_ESM.xlsx-Supplementary_Table_18-Unnamed_14

Genes (43): ABCA1, ADCY9, ADGRL3, ARHGEF6, ATAD1, BLTP1, CCDC3, CENPP, ERCC6L2, GHR, GRK3, IGF2R, ITGB5, ITSN1, KAZN, KCNT2, KPNA5, MAML2, MOB1B, NBEAL1, PARD3, PDE4B, PHLPP1, PIP5K1B, PRRC2B, PTEN, PTPN9, PTPRK, RAPH1, RBPMS, RERG, RHOJ, RNF180, SLC38A6, SLC9A9, SNRK, SOBP, SPRED1, TNRC6C, UBA2, WDR41, WLS, ZEB1
Column: 41586_2025_9534_MOESM3_ESM.xlsx-Supplementary_Table_18-Unnamed_15

Genes (31): ADGRB3, CDK14, CNTN1, CYTH3, DAB1, DENND2B, DSE, ENOX1, FRMD4A, FRY, GPM6A, IL1RAPL1, KITLG, LSAMP, NCK2, NFASC, NTN4, PARP8, PDE1A, PLEKHA5, PPM1L, RGS6, RNLS, RORA, SESN3, SH3KBP1, SLC8A1, SOX6, SPECC1, ZEB2, ZFHX3
Column: 41586_2025_9534_MOESM3_ESM.xlsx-Supplementary_Table_18-Unnamed_16

Genes (20): B2M, BST2, CCDC85B, CD320, CSRP2, FOXC1, GIMAP7, IFI27, IFI6, ITM2A, LAPTM4A, MYL12B, RAMP2, RGCC, RNASE1, RPL18, S100A10, SELENOP, SOX18, VIM
Column: 41586_2025_9534_MOESM3_ESM.xlsx-Supplementary_Table_18-Unnamed_17

Genes (30): A2M, AIF1L, ARL4A, CA4, CALM1, CAV1, CAVIN2, CCN1, CCND1, CXCL12, DNAJA1, DSTN, ESAM, GBP4, GFAP, GPR85, ID1, ID3, IER2, JUN, NES, NHERF2, OGFRL1, PDGFB, PLAAT3, SLC38A5, SLC5A3, SPOCK2, TM4SF18, TNFSF10
Column: 41586_2025_9534_MOESM3_ESM.xlsx-Supplementary_Table_18-Unnamed_18

Genes (22): ADIRF, CFL1, CST3, GAPDH, HLA-A, HLA-B, HLA-C, IFITM2, IFITM3, IL32, PGCKA1, RHOC, RPL28, RPL36, RPLP0, RPS2, RPS29, RPSA, S100A16, SLC3A2, TAGLN2, TMSB10
Column: 41586_2025_9534_MOESM3_ESM.xlsx-Supplementary_Table_18-Unnamed_19

Genes (48): ABI2, ADD3, BNIP3L, C2CD2, CCND2, CD9, DNAJC10, DPYSL2, EIF4EBP2, EPB41L2, FERMT2, GOLIM4, IGFBP7, KANK2, LAMA4, MAP1B, MGLL, MICU3, MT-CO1, MT-CO2, MT-CO3, MT-ND1, MT-ND5, MT-ND6, NAB1, NDRG2, NFE2L1, PHACTR2, PHLDB2, PIK3R1, PPP2CB, PSIP1, RPL21, RSBN1L, SCARB2, SEM1, SEPTIN11, SEPTIN7, SLC12A2, SLC1A2, SPARC, STK39, TECR, TNS2, TRIM13, YWHAQ, ZFP36L1, ZFP36L2
Column: 41586_2025_9534_MOESM3_ESM.xlsx-Supplementary_Table_18-Unnamed_20

Genes (56): AHNAK, ANP32B, ARF1, C11orf58, C6orf62, CALCOCO2, CAST, CAV2, CCN2, CCNI, CD81, CDV3, CNBP, CNN3, CSDE1, CYB5R3, DEK, EEF2, ENDOD1, H2AZ2, HNRNPA1, ITGB1, ITM2B, LEPROT, LMNA, MAP1LC3B, MGST3, MINDY2, MT-ATP6, MT-ATP8, MT-CYB, MT-ND2, MT-ND3, MT-ND4, MT-ND4L, MTPN, NUCKS1, NUCLEOLIN, PRXL2A, PSAP, RALBP1, REEP5, RO60, RPL22, RPL31, SEC62, SERP1, SMAD5, SPARCL1, ST13, SYNCRIP, TGOLN2, TLE5, TRIB2, YBX1, YWHAB
Column: 41586_2025_9534_MOESM3_ESM.xlsx-Supplementary_Table_18-Unnamed_21

Genes (78): ABHD17A, ANXA5, ARLN, ATP5F1E, ATP5MC2, ATP5MK, ATP6V1G1, BTG1, C12orf57, CALM2, CD63, CHCHD2, CLIC1, COX4I1, COX5B, COX6C, COX7C, CSTB, DYNLL1, EID1, EIF1, EIF4G2, FTH1, FTL, GNG11, GSTP1, H3-3A, H3-3B, HMGB1, HSP90AB1, ISG15, LGALS1, MT1E, MYL12A, NAA38, NACA, OAZ1, PEBP1, PNRC1, PPIA, PPP1R14A, PSMA7, PTGDS, PTMA, PTMS, RACK1, RPL10A, RPL11, RPL15, RPL22, RPL23, RPL23A, RPL24, RPL30, RPL6, RPS13, RPS25, RPS3A, RPS4X, RPS7, S100A11, S100A6, SELENOW, SERF2, SET, SKP1, SLC25A6, SRP14, TLN1, TMA7, TMBIM6, TMSB4X, TOMM7, TUBA1A, UBB, UBL5, UQCRB, VAMP5
Column: 41586_2025_9534_MOESM3_ESM.xlsx-Supplementary_Table_18-Unnamed_22

Genes (71): APLN, COX7A1, EEF1A1, ELOB, FAU, LY6E, MYL6, PFDN5, PFN1, POLR2L, PPDPF, RPL10, RPL12, RPL13, RPL13A, RPL14, RPL18, RPL18A, RPL19, RPL21, RPL24, RPL26, RPL27, RPL27A, RPL29, RPL3, RPL32, RPL34, RPL35, RPL35A, RPL37, RPL37A, RPL38, RPL39, RPL4, RPL41, RPL5, RPL7, RPL7A, RPL8, RPL9, RPLP1, RPLP2, RPS10, RPS11, RPS12, RPS14, RPS15, RPS15A, RPS16, RPS18, RPS19, RPS20, RPS21, RPS23, RPS24, RPS26, RPS27, RPS27A, RPS28, RPS3, RPS5, RPS6, RPS8, RPS9, SBDS, SELENOM, SH3BGRL3, SYF2, TPT1, UBA52
Column: 41586_2025_9534_MOESM3_ESM.xlsx-Supplementary_Table_18-Unnamed_23

Genes (11): ACTN2, DGKI, LMNTD1, NCALD, PLPPR4, RASGRP3, RCSD1, SLC39A10, SLCO1A2, SPOCK3, TRPM3
Column: 41586_2025_9534_MOESM3_ESM.xlsx-Supplementary_Table_18-Unnamed_24

Genes (57): ABLIM3, ACVR1, AKAP7, APBA1, ARHGAP18, BICRAL, CGNL1, DACH1, DTWD2, EFCAB11, EFR3B, ELAPOR2, EML1, EPHA3, FGD6, FMNL3, FOCAD, FRAS1, GAB1, GPD1L, HERC6, HMCN1, KDM7A, KIAA0825, KLF12, MAML3, MAP3K1, METTL25, MFHAS1, MGMT, MYO10, NKD1, NRG3, NT5DC1, PPM1H, PRKCB, PROM1, PRTG, PTCHD4, RASSF3, RBM20, RPL26, SHLD1, SLC16A14, SLC16A2, SLC39A8, SLFN12L, SRGAP2, SRGAP2B, ST6GAL1, STK33, TMEM132C, TRPC6, TSPAN5, TTN, ZNF385B, ZNRF3
Column: 41586_2025_9534_MOESM3_ESM.xlsx-Supplementary_Table_18-Unnamed_25

Genes (12): ABCG2, APCDD1, CCDC141, GPCPD1, HLF, IFI44L, LMO2, NET1, RPL27, SLC22A5, SRGAP2C, UXS1
Column: 41586_2025_9534_MOESM3_ESM.xlsx-Supplementary_Table_18-Unnamed_26

Genes (31): ATP10D, BMP2K, CALCRL, CBLB, CDH11, CHN1, CHPT1, CNNM2, CTTNBP2, FGGY, FOXP1, GPATCH2, GULP1, HMBOX1, ITFG1, LHFPL6, MAOA, NOVA1, PDZRN3, RBMS3, RGS12, RPL28, SEMA3E, SMAD1, SNX29, SOCS5, SOX5, TRAPPC12, VWA8, XPO4, ZNF521
Column: 41586_2025_9534_MOESM3_ESM.xlsx-Supplementary_Table_18-Unnamed_27

Genes (351): AATF, ABL2, ACAP2, ADD1, ADGRL4, AFF1, AGO2, AGPS, AKAP10, ALG13, ANKRD13C, ANKRD17, ANO6, AP1G1, AP2B1, AP3B1, APOL3, ARAP2, ARFGEF1, ARID2, ARID4A, ARID4B, ARL8B, ARMC8, ARPC2, ASAP1, ASCC3, ASPH, ATAD2B, ATP11C, ATR, AVL9, BAZ2B, BEND7, BIRC6, BRWD1, BTAF1, BTRC, CAMKMT, CAMSAP2, CAPN7, CAPZA1, CASD1, CBFB, CCAR1, CCDC91, CD47, CDC27, CDK19, CDK5RAP2, CELF1, CENPC, CEP112, CEP85L, CFLAR, CHD2, CHIC1, CMTM8, CNOT1, CNOT2, COA1, COP1, CPEB4, CPLANE1, CPSF6, CRTC3, CRYBG3, CSNK1A1, CSNK1G3, CTNNA1, CUL3, DAP, DCAF6, DENND1A, DENND4C, DGKH, DICER1, DLG1, DNAJB14, DPH6, DPYD, DYM, ECPAS, EIF3H, ENSA, EOGT, EPS15, ETNK1, EXOC1, EXOC2, EXOC5, FANCL, FBXL17, FBXO11, FOXJ3, FUS, FZD6, GALNT10, GALNT2, GDI2, GIGYF2, GNB4, GOLGA4, GOLPH3, GPBP1L1, HDAC8, HDGFL3, HECTD4, HERC4, HIVEP3, HOMER1, IBTK, IDE, IRF2, ITCH, IWS1, KAT6A, KATNBL1, KDM4C, KDM6A, KIAA0232, KIAA0586, KIAA1549L, KLHL2, KPNA3, KRIT1, LARP1B, LARP4B, LMO7, LRBA, LRCH1, LRCH3, LRRC28, LRRC8B, LRRFIP2, LUC7L, MACF1, MALT1, MAN1A2, MAP2K4, MAP2K5, MAP3K3, MAP3K7, MARCHF7, MARK3, MERTK, METTL15, MGAT4A, MINDY3, MMP24OS, MON2, MSI2, MTERF1, MYEF2, MYO5C, MYO9A, MYSM1, N4BP2L2, NAA16, NBAS, NCK1, NCKAP1, NCOA7, NCOR2, NEDD4, NF1, NFE2L2, NKTR, NPEPPS, NR2C2, NRF1, NT5C3A, NUFIP2, NUMB, NUP153, NUP214, NUP98, OCIAD1, ODF2L, OGA, OGT, OLA1, OSTF1, OXR1, OXSR1, PACS1, PARP14, PARP4, PCCA, PCF11, PCNX1, PDCD6IP, PDS5A, PDS5B, PEAK1, PHC3, PHIP, PIAS1, PIBF1, PICALM, PIGN, PIK3C2A, PKD2, PNPLA8, POLA1, POU2F1, PPHLN1, PPP2R2A, PPP2R2D, PPP2R5C, PPP3CA, PPP4R1, PPP4R3A, PPP6R3, PRKRIP1, PRRC2C, PSMD1, PSMD14, PSME4, PSMF1, PTBP3, R3HCC1L, RAB12, RALGAPA1, RANBP9, RAP1GDS1, RASA2, RB1CC1, RBBP6, RBM25, RBM33, RBMS2, RELCH, REPS1, RFC3, RFX3, RHBDD1, RHOT1, RIC1, RNF115, RNF169, RNGTT, RPAP2, RPL29, RPRD1A, RPS6KA3, RSRC1, RTTN, SBF2, SCAMP1, SCFD1, SCML1, SCYL2, SDCCAG8, SEC23A, SEC24B, SECISBP2, SETD2, SETD7, SFPQ, SGPP2, SH3BGRL2, SHE, SIPA1L1, SKAP2, SKIC3, SLC2A13, SLC30A7, SLC35F5, SLC7A11, SLCO3A1, SLMAP, SMAP1, SNX13, SNX14, SNX25, SPAG9, SPATS2, SPG11, SREBF2, SRSF4, STK3, STPG2, STRN3, STT3B, STX12, STXBP5, SUPT20H, SYNE2, TAF1, TAF15, TANC1, TBC1D15, TCF12, TCF4, TDRD3, TEAD1, TENT2, TLE4, TLK2, TMEM131, TMEM168, TNKS, TNPO1, TPK1, TPM1, TRPM7, TTLL5, TYW1B, UBE2E3, UBE2H, UBL3, UBN1, UBN2, UBQLN1, UBR3, UBR5, UIMC1, USP15, USP24, USP25, USP32, USP34, USP40, USP53, USP9X, UTY, UVRAG, VAPA, VPS13A, VPS45, VRK2, VTI1A, WAC, WNK1, WRN, WSB1, XRN1, YTHDC2, ZCCHC7, ZFAND6, ZFC3H1, ZNF207, ZNF292, ZNF451, ZNF518A, ZNF609, ZNF638, ZNF721, ZNF782, ZNF83
Column: 41586_2025_9534_MOESM3_ESM.xlsx-Supplementary_Table_18-Unnamed_28

Genes (573): ABL1, ACBD6, ACTR3, ACVR2A, ACYP2, ADAM17, AFG2A, AGO3, AGO4, AGPAT4, AHCTF1, AIG1, AKAP11, AKT3, ALMS1, AMBRA1, ANKAR, ANKIB1, ANKRD10, ANKRD11, ANKRD26, ANKRD44, ANKRD6, ANO10, APPBP2, ARB2A, ARGLU1, ARHGAP17, ARHGAP21, ARHGAP32, ARHGEF12, ARID1A, ARID1B, ARIH1, ARMCX4, ARMH3, ASH1L, ASXL1, ATE1, ATF2, ATF7IP, ATG2B, ATG5, ATM, ATOSA, ATP11B, ATP9B, ATRN, ATRX, ATXN10, ATXN2, BAZ1B, BCL2L13, BCLAF1, BICD1, BLCAP, BPTF, BRD10, BTBD10, BTBD7, CA5B, CAMK1D, CAPZA2, CAPZB, CASC3, CASK, CCDC146, CCDC88A, CCSER2, CD2AP, CDC42BPA, CDC42BPB, CDC73, CDK8, CDKAL1, CELF2, CEP128, CEP192, CEP350, CERT1, CHCHD3, CHD6, CHD7, CHD9, CHM, CLASP1, CLASP2, CLIC4, CLK1, CLOCK, CMC1, CMSS1, CNOT4, COG5, CPT1A, CRADD, CREBBP, CREBRF, CRK, CTDSPL2, CUL1, CUL4A, CUX1, CWC27, CWF19L2, CYFIP1, DCAF5, DCBLD1, DCUN1D4, DDX10, DDX17, DENND5B, DENND6A, DHX36, DHX9, DIDO1, DIP2A, DIP2B, DIPK2A, DIS3L2, DLG2, DLGAP4, DMTF1, DMXL1, DNAAF9, DNAJC3, DOCK6, DOP1A, DUSP16, DYNC2H1, DYRK1A, EDEM3, EEA1, EEFSEC, EFCAB13, EFR3A, EHBP1, EHMT1, EIF4G3, ELF1, EMC2, EML4, EMSY, EP300, EPAS1, EPC2, ERBIN, ERC1, EVI5, EVL, EXOC6B, EYA3, FAF1, FAM120A, FAM120B, FAM133B, FAM135A, FAM13B, FAM193A, FAM222B, FANCC, FAR1, FBXL20, FBXL5, FBXW11, FBXW4, FBXW7, FER, FEZ2, FGD4, FNBP1L, FNBP4, FNDC3A, FOXO3, FRS2, FRYL, FTO, FUBP1, FYN, GALNT7, GAPVD1, GATAD2A, GATAD2B, GBF1, GLG1, GLS, GLUD1, GNB1, GOLM2, GPATCH8, GPBP1, GPHN, HECTD1, HELZ, HERC1, HGSNAT, HIBCH, HIPK2, HNRNPC, HNRNPH1, HNRNPU, HUWE1, ICE1, IMMP2L, INO80D, INVS, KANSL1L, KAT2B, KCMF1, KDM2A, KDM3A, KIAA1328, KIF13A, KIF16B, KIF1B, KIFAP3, KLC1, KMT2A, KMT2C, KPNA1, KPNA4, LAMC1, LCOR, LEMD3, LIMS1, LMBRD1, LONP2, LONRF1, LRPPRC, LSM14A, LUC7L3, MAP3K2, MAP4, MAP4K3, MAP4K5, MAPK8, MARCHF6, MAX, MBD2, MBD5, MBNL1, MBTD1, MDM4, MECP2, MED13, MED13L, MED27, MEF2C, MIB1, MICAL3, MICU2, MIER1, MIPOL1, MIS18BP1, MKLN1, MLLT10, MNAT1, MOB3B, MPDZ, MSH3, MSRB3, MTMR2, MTR, MTREX, MTSS1, MTURN, MYCBP2, MYH9, MYO6, N4BP1, NAALADL2, NAP1L4, NAV1, NBDY, NCOA6, NCOR1, NDFIP1, NDUFAF2, NEMF, NFAT5, NHLRC2, NHS, NIPBL, NME7, NNT, NOTCH1, NRDC, NRIP1, NSD1, NSMAF, NSMCE2, NSRP1, NT5C2, OPA1, OSBPL1A, OSBPL8, OSBPL9, PACSIN2, PAFAH1B1, PAN3, PAPOLA, PAWR, PCGF5, PCM1, PCNX4, PDCD4, PDSS2, PDZD2, PDZD8, PER3, PHACTR4, PHF21A, PHF3, PHLDB1, PIK3CA, PIK3CB, PIKFYVE, PITPNB, PKN2, PLS3, PNISR, POGZ, POLK, PPFIA1, PPIG, PPIP5K2, PPP1R12A, PPP1R12B, PPP1R9A, PPP2R5E, PPP3CB, PPP4R3B, PPP6R2, PREX1, PREX2, PRKAR2A, PRKDC, PRKN, PRP4K, PSMA1, PSPC1, PTBP2, PTPRA, PUM1, PUM2, PUM3, R3HDM1, R3HDM2, RAB10, RAB28, RAB3GAP1, RAB3GAP2, RAB6A, RAB7A, RABEP1, RABGAP1, RABGAP1L, RAD23B, RAF1, RALGAPB, RAP1A, RB1, RBL2, RBM26, RBM5, RBM6, RC3H1, RERE, RESF1, REV1, RFC1, RHEB, RICTOR, RIGI, RLF, RNF13, RNF130, RNF216, RNF38, RNPC3, ROCK1, RPRD2, RPTOR, RSF1, RTN4, RUFY3, SAMTOR, SASH1, SCAF11, SCAF8, SCAPER, SCFD2, SCLT1, SCMH1, SEC22A, SEC31A, SEC63, SECISBP2L, SENP5, SENP6, SENP7, SEPTIN9, SETD3, SETD5, SETX, SH3D19, SHOC2, SHPRH, SIL1, SIPA1L3, SLC25A13, SLC30A9, SLTM, SMAD2, SMC5, SMG6, SMURF1, SND1, SNX1, SOS1, SOS2, SP100, SP3, SPIN1, SPPL3, SREK1, SRPK2, SRSF5, SS18, SSBP2, SSH2, ST7, STAG1, STAG2, STARD13, STAT5B, STIM1, STK24, STK38, STK4, STX7, STX8, SUCO, SUPT3H, SUZ12, SYCP2, SYNRG, TAB2, TAF2, TAF3, TAOK1, TAOK3, TAPT1, TASOR, TASOR2, TASP1, TBC1D1, TBC1D19, TBC1D23, TBC1D5, TBCK, TBK1, TCAIM, TET2, TFCP2, THOC2, TIAM2, TJP1, TMCC1, TMEM117, TMEM135, TMEM260, TMEM87A, TNFRSF1B, TNPO3, TNRC6A, TNRC6B, TOM1L2, TOP1, TPP2, TPTEP2-CSNK1E, TRA2A, TRA2B, TRAPPC8, TRAPPC9, TRIM33, TRIM44, TRIM56, TRIP12, TRPC1, TRPC4AP, TRRAP, TSC22D3, TTC17, TTC19, TTC21B, TTC7B, TULP4, TUT4, U2SURP, UBAC2, UBE2B, UBE2D2, UBE2E2, UBE2K, UBE2Q2, UBE2R2, UBE3A, UBE3C, UBE4B, UBR2, UGGT2, UHMK1, UMAD1, UPF2, URI1, USP12, USP3, USP33, USP47, USP48, USP9Y, VCL, VOPP1, VPS13B, VPS13C, VPS37B, VPS41, VPS53, VPS54, WAPL, WASHC4, WASL, WBP1L, WDFY2, WDFY3, WDPCP, WDR20, WDR26, WDR27, WDR33, WDR70, WIPF1, XKR6, XPO1, YAF2, YAP1, YLPM1, ZBTB20, ZBTB35, ZBTB38, ZBTB46, ZC3H13, ZC3HAV1, ZC4H2, ZDHHC14, ZFAND5, ZFR, ZFYVE16, ZMYM2, ZMYM4, ZMYND11, ZNF148, ZNF248, ZNF33A, ZNF407, ZNF438, ZNF644, ZNF652, ZNF654, ZNF718, ZNF91, ZRANB3
Column: 41586_2025_9534_MOESM3_ESM.xlsx-Supplementary_Table_18-Unnamed_29

Paper: PMC12589125 (part 11 of 14)
